Paper: PMC8949671
Source: Rummagene, which extracts columns of genes from supplementary tables. Genes are given as human symbols even where the study used another organism, and not in the table's order.

Column: viruses-14-00633.nxml--Gene
Caption: antiviral protein (ZAP), interferon-stimulated gene 15 (ISG15) was performed using primers as shown in **Table 1**  Primer sequences informationGAPDHOASMxPKRZAPISG15
Genes (5): ZC3HAV1 ISG15 GAPDH SMOC1 EIF2AK2
